Paper: PMC11989182
Source: Rummagene, which extracts columns of genes from supplementary tables. Genes are given as human symbols even where the study used another organism, and not in the table's order.

Column: ijms-26-02921.nxml-Table_5-Genes
Genes (11): BAK1, PMAIP1, RAD51, PARP1, H2AX, PARP2, BBC3, BRCA1, BRCA2, BAX, TCEAL1
